Paper: PMC12694934
Gene lists read by software from the paper's tables and supplementary files (Rummagene). Names were converted to human gene symbols, whatever the organism studied; row order is not kept.

Column: Supplementaryfile2.docx-1-Gene
Genes (50): HAS2, NAPRT, YWHAZ, SCX, FBXO32, TRPS1, COL14A1, MATN2, TSPYL5, RGS22, SNTB1, EMC2, SLC30A8, CSMD3, COX6C, KCNQ3, ZHX2, UQCRB, AGO2, SLC39A4, RNF19A, RRM2B, EIF3H, UBR5, RAD21, KLF10, RIMS2, DCAF13, NCALD, BAALC, GSDMD, EXT1, PABPC1, TRAPPC9, KCNK9, CCN4, ZFPM2, DERL1, ZHX1, ODF1, GRHL2, ATP6V1C1, MTSS1, PTK2, FZD6, TRIB1, NDRG1, DPYS, CCN3, POLR2K
